Gene lists read by software from the paper's tables and supplementary files (Rummagene). Names were converted to human gene symbols, whatever the organism studied; row order is not kept.

Genes (1808): A1BG AASS ABCD4 ABCE1 ABHD15 ABHD17B ABHD4 ABRAXAS1 ACAD11 ACADM ACAT2 ACD ACP1 ACSF2 ACTG1 ACTR6 ADA ADAM10 ADAMTS18 ADAMTS6 ADCK5 ADCY6 ADCY9 ADGRE2 ADGRG5 ADO ADPRM AEBP1 AFF3 AGAP4 AGBL2 AGPAT5 AHCYL1 AHI1 AIMP1 AIP AJUBA AK3 AKAP1 AKAP11 AKR1A1 AKR1B1 AKT2 ALDH16A1 ALDH7A1 ALG10B ALG13 ALKBH7 ALYREF AMOT ANAPC5 ANGPTL6 ANKHD1 ANKLE2 ANKMY1 ANKRD10 ANKRD16 ANKRD26 ANKRD28 ANKRD40 ANKRD46 ANKZF1 ANO8 ANXA2R AP1AR AP2A2 AP3M1 AP4M1 APBB2 APOLD1 APOOL APRT ARGLU1 ARHGAP17 ARHGAP33 ARHGAP4 ARHGAP42 ARHGEF10 ARHGEF18 ARHGEF7 ARHGEF9 ARID1B ARL3 ARL5A ARL9 ARMC12 ARPC5L ARPP19 ARPP21 ARSD ARSK ASAP2 ASCC1 ASMTL ASPSCR1 ASXL1 ATAT1 ATF7IP2 ATG101 ATG12 ATG4B ATP11C ATP13A2 ATP5F1B ATP5F1C ATP5F1D ATP5MC2 ATP5MG ATP5MJ ATP6V0A2 ATP8A2 ATPAF2 ATR ATRX ATXN10 ATXN2L AUTS2 AVEN B3GALNT2 B3GAT3 B3GNT2 B4GALT7 BAALC BAD BAG6 BAHCC1 BANK1 BAX BAZ2A BAZ2B BBX BCAS4 BCAT1 BCCIP BCL11A BCL7A BCLAF3 BCO2 BCOR BCR BDH2 BEND5 BICD1 BKGD BLK BLMH BLNK BMS1 BORCS7 BPNT1 BPNT2 BPTF BRF1 BRPF1 BRWD1 BTBD1 BTBD2 BTF3 BTK BTN2A1 BTN2A2 BUB3 BUD23 BYSL BZW2 C11orf24 C12orf75 C12orf76 C16orf46 C16orf86 C17orf67 C1QBP C1QTNF3 C1orf122 C22orf39 C2CD3 C5 C5orf15 C5orf24 C8orf82 C9orf85 CA5B CAB39L CACHD1 CACNA2D4 CACNB1 CACNB3 CALCOCO2 CALN1 CAMK2D CAMK2G CAMLG CAMTA1 CAP2 CAPRIN1 CAPS CAPSL CARHSP1 CASP2 CASP7 CBFA2T3 CBFB CBX2 CC2D1A CCAR1 CCAR2 CCDC102A CCDC107 CCDC124 CCDC136 CCDC154 CCDC69 CCDC74B CCDC86 CCDC88A CCDC97 CCL28 CCN2 CCNA1 CCNB1IP1 CCNI CCNJ CCNT1 CCT2 CCT3 CCT4 CCT6A CCT7 CCT8 CD109 CD163L1 CD19 CD200 CD22 CD248 CD320 CD72 CD74 CD79A CD79B CD81 CD9 CD99 CDADC1 CDCA7 CDH24 CDK14 CDK18 CDK5RAP2 CDK6 CDK9 CDKN1A CDKN1B CDKN2A CDPF1 CEACAM21 CEBPG CEL CELSR2 CENPV CEP162 CEP170 CEP290 CEP41 CEP68 CEP70 CEP83 CEP95 CERKL CERS6 CFAP251 CFAP36 CFAP410 CFAP44 CFAP97 CGNL1 CHCHD7 CHD1L CHD4 CHD9 CHERP CHFR CHML CHORDC1 CHRNB4 CHST10 CHST11 CHURC1 CIAO2B CIAPIN1 CIB3 CIITA CILK1 CIPC CLASP2 CLCN7 CLEC14A CLEC2D CLHC1 CLIP2 CLMB CLN6 CLN8 CLPTM1L CLSTN1 CMPK1 CMTM3 CNDP2 CNOT11 CNOT3 CNPY3 CNTRL COA5 COPS7B COQ10A COQ4 COQ7 COX16 COX20 CPEB2 CPLANE1 CPSF6 CPSF7 CPXM1 CRACR2A CRAMP1 CREB3L4 CREBZF CRIM1 CRIP1 CRISPLD1 CROCC CRTC3 CRYZL1 CSH1 CSH2 CSHL1 CSNK1E CSNK2A2 CSNK2B CSPG4 CSPP1 CSRP2 CSTPP1 CTBP1 CTPS2 CUEDC2 CUL5 CXXC5 CYB5B CYCS CYGB CYP2R1 CYRIA CYTH2 DAD1 DALRD3 DARS1 DAZAP1 DBI DBP DCAF16 DCAF4 DCHS1 DCLRE1C DCTN1 DCTPP1 DDA1 DDAH2 DDHD1 DDIT4 DDIT4L DDX10 DDX17 DDX18 DDX27 DDX31 DDX42 DDX46 DDX47 DDX49 DDX5 DDX51 DDX54 DEAF1 DELE1 DENND11 DENND4C DENND6B DENR DERA DESI2 DFFA DGKD DGKE DGKH DHPS DHRS3 DHRS4 DHRSX DHTKD1 DHX15 DHX30 DIMT1 DIP2B DIPK1A DIPK1B DIS3L2 DISP1 DKK1 DLG3 DLGAP4 DMAC1 DMAC2 DMAC2L DMAP1 DNAAF19 DNAAF9 DNAJB6 DNAJC10 DNAJC16 DNAJC18 DNAJC21 DNAJC4 DNAL1 DNHD1 DNLZ DNM1 DNMT3A DNMT3B DNPEP DNTT DOK4 DOP1A DOT1L DPH5 DPP7 DPY19L4 DPYSL2 DPYSL3 DRAM2 DRAXIN DRC8 DROSHA DTNBP1 DTWD1 DUSP10 DUSP14 DVL1 DVL2 DXO DYNC1H1 DYNC2I1 DYNC2LI1 DYRK2 EBF1 ECHS1 ECM1 EDF1 EEA1 EEF1A1 EEF1D EEF1G EEF2 EFCAB13 EFHC1 EFNA4 EHMT1 EHMT2 EID1 EIF1AX EIF2A EIF2B2 EIF2B4 EIF2B5 EIF2S3 EIF3C EIF3CL EIF3D EIF3E EIF3F EIF3G EIF3H EIF3K EIF3L EIF3M EIF4A1 EIF4A2 EIF4G2 EIF6 EIPR1 ELAC2 ELF1 ELL3 ELP6 ENG ENKD1 ENO3 ENTPD1 ENTPD4 ENTR1 EP400 EPB41L2 EPB41L4A EPM2A EPM2AIP1 ERCC1 ERCC3 ERCC6L2 ERG ERGIC1 ERI3 ERICH1 ERMARD ESD ESYT1 ESYT2 ETS2 EWSR1 EXOSC5 EXOSC6 EZR FAAH FABP5 FADS1 FADS3 FAIM FAM111B FAM120C FAM135A FAM168A FAM204A FAM216A FAM219A FAM234A FAM53B FAM76A FAM89B FARP1 FBRSL1 FBXL19 FBXO11 FBXO31 FBXO41 FDX1 FEZ2 FHIP2B FHL1 FIP1L1 FKBP3 FKBP7 FLNB FLT3 FLT4 FLYWCH1 FMNL2 FNBP4 FNTA FOXP1 FOXP4 FPGS FSD1L FTO FTSJ1 FUBP1 FUBP3 FXR1 FYTTD1 FZD2 FZD8 G3BP1 GAB2 GAL3ST4 GALNT2 GALNT7 GAMT GATAD2B GATC GATD1 GATD3 GDF11 GDI1 GDI2 GEMIN7 GEMIN8 GH1 GH2 GHDC GLDC GLE1 GLG1 GLT8D1 GLUD1 GMDS GNA12 GNA13 GNA15 GNAS GNB5 GNG7 GNL1 GNL2 GNL3 GNPNAT1 GNPTAB GOPC GPALPP1 GPAT4 GPATCH2 GPC2 GPM6B GPR137B GPR137C GPRIN1 GPS1 GPSM1 GPX1 GPX7 GRAMD1A GRAMD4 GRAP GREM1 GRSF1 GRWD1 GSX1 GTF2I GTF2IRD1 GTF3C5 GTPBP6 GUCY1A1 H2AC11 H2AC17 H2AC7 H2AC8 H2AZ2 H2BC12 H2BC5 H2BC9 H3-3B HACD2 HACL1 HADH HARS1 HDAC1 HDAC9 HDDC2 HDHD5 HDIP1 HELQ HEMK1 HENMT1 HERC2 HEXIM2 HHAT HLA-DMA HMCES HMG20B HMGB1 HMGN3 HMHB1 HNRNPA1 HNRNPC HNRNPD HNRNPDL HNRNPL HNRNPU HOOK2 HOXA10 HOXA3 HOXA4 HOXA5 HOXA6 HOXA7 HOXA9 HOXB9 HRAS HSD17B7 HSF1 HSH2D HSP90AA1 HSPA4 HSPB1 HVCN1 ICA1L ICAM2 ICOSLG IDH3A IDI2 IDUA IFI16 IFNLR1 IFT140 IFT22 IFT80 IFT81 IGF2BP2 IGF2BP3 IGFBP7 IGSF8 IKBKB IKZF1 IL3RA IL9R ILF3 IMPDH2 INF2 ING4 INKA1 INO80E INPP5E INSR INTS1 INTS11 INTS3 INVS IPO5 IPO7 IQCK IQCN IRAG2 IRAK1 IRF2BP1 IRF3 IRGM IRGQ IRX5 ISYNA1 ITFG2 ITGA4 ITGAE ITIH4 ITPA ITPRIPL2 IZUMO4 JADE3 JAKMIP2 JMJD1C JMJD7 JMJD7-PLA2G4B JUP KARS1 KAT2A KAT6B KATNAL1 KATNIP KCMF1 KCNA5 KCNK12 KCNMB4 KCNQ5 KCTD15 KCTD3 KDELR1 KDM1A KDM2B KDSR KHDRBS1 KIF16B KIF3A KIN KIZ KLC1 KLC2 KLF16 KLHDC1 KLHL20 KLHL23 KLHL24 KLHL42 KLRK1 KMT2E KNOP1 KPNA3 KPNA4 KPNA5 KPNB1 KRABD4 KRAS KRI1 KRR1 KTN1 LAMA5 LAMP5 LARS1 LAS1L LAT2 LCN10 LCN6 LCN8 LDLRAD4 LEF1 LETM1 LETMD1 LGALS1 LGALS9 LGR6 LGTN LILRB1 LIMD1 LIMK1 LIN7B LIPC LMBR1L LMF1 LMNB2 LMO4 LNPEP LOC728743 LPAR4 LPAR6 LPIN1 LPP LRCH1 LRCH4 LRP5 LRPPRC LRRC2 LRRC23 LRRC27 LRRC34 LRRC39 LRRC46 LRRC56 LRRC8B LRRC8C LRRFIP1 LSM2 LSM7 LTK LUC7L2 LUC7L3 LUZP1 LY86 LYRM2 LYRM4 LYSMD4 LZTR1 MACF1 MACROD2 MAD2L2 MADD MAFK MAGEF1 MAGOH MAK16 MALT1 MAML3 MAN1A2 MANBAL MANEAL MAP1A MAP2K5 MAP3K20 MAP4 MAP4K1 MAP7D3 MAPK8IP3 MAPKBP1 MARCKSL1 MARK4 MATR3 MBNL1 MBOAT1 MBTD1 MBTPS2 MCCC1 MCFD2 MCM3AP MCM9 MDH2 MDM4 MDP1 ME3 MED13L MED14 MED17 MED19 MED29 MEF2A MEF2C MEF2D MEIS1 METTL26 METTL8 MFGE8 MFSD6 MGAT5B MGMT MIB1 MIB2 MICAL1 MICALL1 MIER3 MILR1 MIMS1 MLLT11 MMP11 MMP14 MMP17 MOV10 MPG MPHOSPH9 MPRIP MPZL1 MRGBP MRPL19 MRPL33 MRPL36 MRPL4 MRPL45 MRPL53 MRPL57 MRPL9 MRPS18C MRPS25 MRPS26 MRPS27 MRPS35 MRPS5 MSH5 MSH6 MSI2 MSL2 MT1F MTA1 MTCL2 MTG1 MTMR10 MTMR12 MTNAP1 MTRF1 MUTYH MVB12A MYB MYBBP1A MYCBP2 MYG1 MYL6B MYO15B MYO18A MYO18B MYO3B MYO9A MZF1 N4BP2 NAA10 NAA25 NAA38 NAA40 NAB1 NABP2 NACA NAE1 NAP1L1 NAT14 NAT9 NAV1 NCBP2 NCOR1 NDUFA5 NDUFS5 NECAB3 NEGR1 NEIL2 NEK8 NELFA NELFB NEMF NEMP2 NEXN NFATC3 NGLY1 NHEJ1 NHP2 NIBAN3 NICN1 NIFK NINL NIP7 NIPSNAP3B NKAPD1 NKD2 NKIRAS2 NLE1 NME2 NNT NOA1 NOB1 NOC2L NOC4L NOL4L NOL7 NONO NOP14 NOP53 NOP56 NOPCHAP1 NPIPB3 NPM1 NPR1 NPY NR2C1 NR3C1 NREP NRL NRM NRXN2 NSA2 NSMAF NSMCE1 NSRP1 NSUN2 NSUN4 NT5C3B NT5DC2 NTHL1 NTPCR NUB1 NUCKS1 NUCLEOLIN NUDC NUDT15 NUDT5 NUDT7 NUFIP2 NUMA1 NUP133 NUP153 NUP88 NUTF2 OCIAD1 ODF2 ODF2L OFD1 OGFOD1 OGT OLA1 OPA1 ORMDL2 OSBPL7 OSTM1 OTUB1 OTUD6B P2RX5 PABPC1L PABPC3 PABPN1 PACC1 PACRGL PACS2 PAIP2 PALLD PALM PALM2AKAP2 PAN3 PAOX PAPOLA PARP1 PARP11 PARP15 PATZ1 PBDC1 PBLD PBRM1 PCDHGA1 PCDHGC3 PCED1A PCGF1 PCK2 PCM1 PCYT1A PCYT2 PDCD11 PDCD2 PDCD5 PDCL3 PDE4DIP PDE6G PDE7A PDGFA PDLIM1 PDS5A PDZD11 PEBP1 PELP1 PES1 PEX1 PEX39 PFDN2 PFKL PFKP PGAP2 PGBD1 PHC1 PHETA1 PHF10 PHF11 PHF14 PHLPP1 PHYH PHYKPL PIAS2 PIAS3 PIGP PIH1D1 PIK3AP1 PIK3C2B PIK3R1 PIN1 PIP4K2B PIP5K1A PJVK PKD1 PKD2 PKIG PKNOX1 PLA2G6 PLEKHA5 PLEKHG2 PLEKHO1 PLGLB1 PLIN3 PLPP1 PLVAP PLXNA3 PLXNB2 PM20D2 PMPCB PNISR PNKD PNN PNPLA7 POLD2 POLG2 POLR1D POLR2G POLR3D POLRMT POMP POPDC1 POU2F1 PPFIBP1 PPIP5K1 PPM1F PPM1H PPM1J PPM1K PPP1R14A PPP1R16A PPP1R21 PPP2R1A PPP2R5C PPP2R5E PPP3CC PPP6R2 PRAG1 PRCC PRCD PRDX1 PRELID3A PRELID3B PRKCE PRKCI PRKD2 PRKRIP1 PRKX PRMT1 PRMT5 PRNP PROCA1 PROM1 PRPF31 PRPSAP2 PRR3 PRRC2A PSD2 PSD3 PSMA1 PSMA6 PSMB10 PSMB4 PSMD13 PSME1 PSPH PTAFR PTCH1 PTDSS2 PTER PTGR3 PTMA PTOV1 PTPMT1 PTPN9 PTPRCAP PUF60 PUM1 PUS1 PWP1 PWWP2B PXDN PYGB QPRT QRSL1 QSER1 R3HCC1 R3HDM1 RAB12 RAB15 RAB17 RAB34 RAB37 RAB40B RAB4A RAB4B RAB8A RABEP1 RABEP2 RABGAP1 RABGGTB RABL2A RABL2B RAD52 RAD54L2 RAG1 RAG2 RALA RALY RANGRF RAP2A RAPGEF5 RASD1 RASGRP2 RB1 RBAK RBBP4 RBBP6 RBFA RBM10 RBM15B RBM28 RBM3 RBM34 RBM39 RBM41 RBM45 RBM5 RBMX RBMX2 RC3H2 RCAN1 RCBTB1 RCBTB2 RCC1 RCN1 RCN2 RCSD1 RECK RECQL REEP3 REPS1 RER1 REV3L REX1BD REXO4 RFTN1 RFX5 RFX7 RGS12 RGS16 RGS5 RHOBTB3 RHOC RIC1 RIMKLB RIOK2 RMDN1 RMP64 RNASEH1 RNASEH2B RNF170 RNF220 RNPS1 RPAIN RPAP1 RPAP2 RPL10 RPL10A RPL13 RPL13A RPL14 RPL15 RPL18 RPL19 RPL22 RPL23A RPL27A RPL28 RPL29 RPL3 RPL31 RPL35 RPL35A RPL37 RPL37A RPL4 RPL5 RPL6 RPL7 RPL7L1 RPLP2 RPP40 RPRD1A RPS10 RPS15A RPS16 RPS19 RPS21 RPS28 RPS4X RPS6KA2 RPS7 RPS8 RPS9 RPSA RPUSD4 RRAS2 RRM2B RSL1D1 RTKN RTN4R RTRAF RUFY3 RUNX1 RWDD2B RWDD4 RXRB S100A1 S100A13 SACS SAFB SAMD4A SAMD4B SAP18 SAPCD1 SBF1 SCAI SCAMP3 SCAP SCARB1 SCCPDH SCD5 SCLY SCRIB SCYL1 SDCCAG8 SDR39U1 SEC61A2 SEH1L SELENOH SELENOO SEMA3G SEPTIN11 SEPTIN6 SEPTIN7 SEPTIN9 SERBP1 SERF2 SERINC2 SERPINI2 SESTD1 SET SETD4 SETD6 SETD7 SETDB2 SETX SF3A2 SF3B2 SFPQ SFTPB SFXN3 SGF29 SGSM3 SH3RF1 SH3YL1 SHFL SHISA2 SHLD2 SHMT2 SHROOM3 SIDT2 SIMC1 SINHCAF SIT1 SKIC3 SKIDA1 SLC12A7 SLC12A9 SLC16A2 SLC17A9 SLC23A1 SLC25A14 SLC25A26 SLC25A36 SLC25A43 SLC25A5 SLC25A6 SLC27A1 SLC27A3 SLC35D1 SLC35E2B SLC35F2 SLC38A1 SLC38A9 SLC39A10 SLC39A8 SLC41A3 SLC44A5 SLC4A2 SLC4A7 SLC52A2 SLC7A6 SMAD3 SMAD4 SMAD5 SMAD9 SMARCA2 SMARCA4 SMARCB1 SMARCC1 SMARCC2 SMARCD1 SMARCD2 SMARCE1 SMC6 SMG9 SMIM11 SMIM20 SMIM24 SMIM3 SMPD2 SMURF2 SMYD2 SMYD4 SNAPC4 SNRNP70 SNRPA SNRPB2 SNRPD2 SNRPE SNRPN SNUPN SNX2 SNX25 SNX5 SNX6 SOCS2 SOCS4 SORBS3 SORD SOX4 SOX7 SPACA9 SPATA24 SPATA6 SPATA7 SPATA9 SPECC1L SPIB SPICE1 SPIN1 SPINDOC SPMIP6 SPPL2B SPRN SPRY2 SPTAN1 SPTBN1 SRC SRM SRP14 SRP19 SRSF3 SRSF6 SSBP2 SSBP4 STAG3 STAP1 STARD13 STARD9 STK11IP STK39 STON1 STRADA STRBP STS STT3B STX12 STX6 STXBP4 SUGP1 SUMO2 SUPT3H SWAP70 SYCE1L SYMPK SYNCRIP SYNGR1 SYNJ2BP SYT1 SYT11 SZRD1 TAF11 TAF1B TAF1D TAPT1 TARBP1 TARDBP TARP TARS3 TASL TASP1 TATDN1 TAX1BP3 TBC1D1 TBC1D14 TBC1D16 TBC1D24 TBCB TBCD TBKBP1 TCF12 TCF3 TCF4 TCOF1 TCP1 TCTA TCTN1 TDRD3 TELO2 TEP1 TERF1 TERF2 TESK1 TEX10 TEX264 TFEB TGIF2 THAP4 THOC2 THSD7A THUMPD1 TIA1 TIGD1 TIMM13 TIMM9 TIPRL TLE5 TLR7 TMA16 TMCO4 TMEM101 TMEM106A TMEM161A TMEM192 TMEM201 TMEM243 TMEM256 TMEM263 TMEM267 TMEM268 TMEM39B TMEM44 TMEM53 TMEM69 TMEM8B TMF1 TMLHE TMSB10 TMSB15B TMTC4 TNFSF4 TNRC6B TOMM20 TOMM22 TOMM34 TOP1MT TOP2B TP53 TP53BP1 TP53I13 TPGS1 TPM2 TPM4 TPP2 TRA2B TRABD TRAF3IP2 TRAF4 TRAK1 TRAPPC2 TRAPPC8 TRIAP1 TRIM28 TRIM34 TRIM44 TRIM5 TRIM73 TRIM74 TRIM8 TRIR TRIT1 TRMT1 TRNT1 TRPT1 TSC22D1 TSHZ1 TSPAN13 TSPAN3 TSPAN31 TSPAN33 TSR3 TTBK2 TTC28 TTC7A TTC9C TTF1 TTYH3 TUBA3D TUBA8 TUBB6 TUBGCP6 TUFM TUG1 TULP4 TYSND1 U2AF2 UBA1 UBA7 UBASH3B UBE2A UBE2D2 UBE2E1 UBE2I UBE2N UBE2Q2 UBE2R2 UBE3A UBE3D UBFD1 UBL7 UBP1 UBQLN4 UBXN1 UCK2 UCKL1 UCN UFC1 UFM1 UHRF1 UHRF2 UNC119B UNC45A UNK UPF2 UPF3A UPF3B USE1 USP11 USP13 USP18 USP22 USP32 USP40 USP46 UTP14A UTP6 UXS1 VANGL2 VARS1 VAT1L VAV2 VAV3 VEGFB VEZT VGLL4 VILL VIPAS39 VLDLR VMA21 VPREB1 VPREB3 VPS13A VPS13C VPS13D VPS36 VPS4A VSIG10 WARS2 WASF1 WASHC4 WBP1 WDFY4 WDPCP WDR13 WDR18 WDR19 WDR3 WDR46 WDR49 WDR54 WDSUB1 WRAP53 WT1 XPNPEP3 XYLT1 YBEY YEATS2 YJU2B YPEL1 YTHDF2 YWHAE YWHAG YWHAQ YY1 ZBED3 ZBTB33 ZBTB35 ZBTB46 ZBTB48 ZC3H12D ZC4H2 ZCCHC7 ZCRB1 ZCWPW1 ZDHHC21 ZDHHC8 ZEB2 ZFAND2B ZFHX3 ZFP2 ZFP30 ZFP64 ZFR ZFTRAF1 ZFYVE19 ZFYVE9 ZHX2 ZKSCAN4 ZMAT3 ZMIZ1 ZMYM3 ZMYM4 ZMYND8 ZNF117 ZNF12 ZNF124 ZNF177 ZNF195 ZNF22 ZNF232 ZNF251 ZNF26 ZNF263 ZNF280C ZNF292 ZNF32 ZNF320 ZNF322 ZNF337 ZNF345 ZNF346 ZNF362 ZNF423 ZNF428 ZNF439 ZNF444 ZNF48 ZNF500 ZNF506 ZNF512 ZNF529 ZNF550 ZNF551 ZNF575 ZNF579 ZNF580 ZNF585A ZNF593 ZNF609 ZNF618 ZNF669 ZNF678 ZNF706 ZNF711 ZNF740 ZNF771 ZNF785 ZNF836 ZNF84 ZNF85 ZNF91 ZNRF1 ZPR1 ZRANB2 ZSCAN16 ZSCAN2 ZSCAN29
Column: NIHMS537224-supplement-10.xlsx-Omcomine_Leuk_Signatures-Unnamed_5
Caption: strand of the reference genome (mm9), resulting in a combined average of 40X coverage (**Supplementary Table 1**)

Genes (1774): A1BG AACS ABCC1 ABCD4 ABHD17B ABI2 ABL1 ABL2 ABTB3 ACAD11 ACAT2 ACOT2 ACSF2 ACTR5 ACVR2B ADA ADAM33 ADAMTS17 ADAMTS6 ADGRB2 ADGRF3 ADGRG1 ADGRL1 ADM5 AEBP1 AEBP2 AFF3 AFF4 AGAP4 AGBL2 AGBL3 AHI1 AHRR AIP AJAP1 AJUBA AK3 AKT2 ALDH1A2 ALDH8A1 ALG10B ALG9 ALKBH7 ALMS1 ALYREF AMD1 AMH AMIGO3 AMMECR1L AMOTL1 AMY1A ANAPC1 ANAPC5 ANAPC7 ANKIB1 ANKLE2 ANKRD10 ANKRD26 ANKRD28 ANKRD36 ANKRD36B ANKRD40 ANKRD46 ANKRD49 ANKS6 ANO8 ANTXR1 AP3M1 APIP APOA1 APOOL ARFGAP1 ARGLU1 ARHGAP21 ARHGAP32 ARHGAP5 ARHGEF10 ARHGEF3 ARHGEF7 ARHGEF9 ARID1A ARID2 ARIH2 ARL3 ARL4C ARMC12 ARMCX1 ARMCX2 ARMCX3 ARMCX4 ARMCX5 ARMCX6 ARMH1 ARPP19 ARPP21 ASB3 ASB9 ASCC1 ASH1L ASIC1 ASMTL ASS1 ASXL1 ATAT1 ATF2 ATG10 ATL1 ATP11C ATP2A3 ATP2C1 ATP5F1B ATP5F1C ATP5MC2 ATP5MG ATP6V0A2 ATP8A2 ATR ATXN3 ATXN7L3B B3GALNT2 B3GAT3 B4GALT6 BAHCC1 BBX BCCIP BCL11B BCL7A BCR BDH2 BEND5 BICD1 BIVM BMI1 BMS1 BORA BPTF BRD3 BRD7 BRMS1L BRWD1 BTBD1 BTBD2 BTF3 BTN2A1 BUB3 BUD13 BZW2 C12orf75 C12orf76 C17orf75 C19orf18 C1QTNF3 C1orf122 C22orf39 C2CD5 C3orf38 C5orf24 C8orf33 C8orf58 CACNB1 CACNB3 CALN1 CAMK1D CAMK4 CAMLG CAND1 CAPN14 CAPRIN1 CAPS CAPSL CARF CARHSP1 CARMIL2 CASC3 CASD1 CASK CASKIN2 CASP7 CASZ1 CAVIN4 CBFA2T2 CBFA2T3 CBX1 CBX2 CBX3 CBX5 CCAR1 CCAR2 CCDC102A CCDC120 CCDC136 CCDC138 CCDC14 CCDC141 CCDC146 CCDC171 CCDC25 CCDC57 CCDC74B CCDC85C CCDC88A CCDC92 CCNB1IP1 CCNC CCNI CCNJ CCNL2 CCNT1 CCNT2 CCR9 CCSAP CCSER2 CCT3 CCT8 CD109 CD1A CD1B CD1E CD200 CD2AP CD2BP2 CD320 CD3D CD3E CD3G CD47 CD7 CD81 CD96 CD99 CDCA7 CDH2 CDH4 CDK19 CDK2AP1 CDK6 CEBPG CEL CELF1 CELF5 CENPV CEP112 CEP128 CEP290 CEP41 CEP57 CEP68 CEP70 CEP85L CEP95 CEP97 CERKL CFAP20 CFAP44 CGGBP1 CHCHD6 CHD1 CHD1L CHD3 CHD4 CHD9 CHERP CHFR CHI3L2 CHIC1 CHML CHN2 CHRNA3 CHRNA5 CHRNA9 CHST10 CHST12 CHTOP CIB2 CLASP2 CLGN CLIP2 CLIP3 CLPP CLPTM1L CLSTN1 CMPK1 CMTM3 CMTR1 CNDP2 CNOT2 CNOT7 CNPY3 CNPY4 COA5 COL5A1 COPS7B COQ10A COX11 COX6C COX7C CPLANE1 CPSF6 CPSF7 CPT1A CPT1B CR2 CRAMP1 CREB3L3 CREB3L4 CROCC CROT CRY1 CSDE1 CSNK1E CSNK1G1 CSNK2A2 CSPP1 CSRNP2 CSTPP1 CTBP1 CTCF CTHRC1 CUEDC2 CUL7 CUTA CUX1 CYB5B CYCS CYP2R1 CYP2U1 CYP4V2 CYTH2 DAB1 DAPK1 DARS1 DBN1 DCAF1 DCAF16 DCHS1 DCTD DCUN1D5 DDA1 DDAH2 DDHD1 DDR1 DDX11 DDX18 DDX20 DDX39A DDX42 DDX47 DDX5 DDX50 DDX51 DENND11 DENND1B DENND4C DENR DGKA DGKE DHX15 DHX30 DHX57 DIPK1A DIS3 DIS3L2 DISP1 DLG1 DLG3 DLG5 DMAC1 DMAP1 DMTF1 DNAJC18 DNAJC27 DNAL1 DND1 DNHD1 DNLZ DNMT3A DNMT3B DNPEP DNTT DOP1A DPEP1 DPH5 DPH7 DPY19L4 DROSHA DSCAML1 DSG2 DSTN DTWD1 DTX3 DUSP10 DUSP14 DVL2 DXO DYNC1H1 DYNC2I1 DYNLT2 DYRK2 E4F1 EDC3 EEF1D EEF1G EEF2 EFHC1 EFNA1 EHMT1 EHMT2 EIF2A EIF3D EIF3G EIF3H EIF3L EIF3M EIF4A2 EIF4G2 ELAVL1 ELOVL4 ELOVL5 ELP2 EML5 ENO2 ENO3 ENTPD6 ENTR1 EPB41L2 EPB41L4A EPB41L5 EPC1 EPHB6 EPM2A EPM2AIP1 ERAP1 ERAP2 ERBIN ERCC1 ERCC3 ERCC6L2 ERGIC1 ERI3 ERICH1 ERMARD ERVFRD-1 ERVH48-1 ESF1 ESYT2 ETAA1 ETV6 EVL EWSR1 EXO5 EXOC6B EXOG EXOSC6 EXTL2 FADS1 FAIM FAM110C FAM111B FAM117B FAM120AOS FAM120C FAM133B FAM168A FAM169A FAM184B FAM193A FAM199X FAM221A FAM24B FAN1 FARP1 FAT1 FBLIM1 FBRSL1 FBXL12 FBXL14 FBXO21 FBXO25 FBXO31 FBXO41 FBXW4 FCGBP FDFT1 FGFR1 FHIP2B FIP1L1 FKBP3 FNBP1 FNBP4 FNDC3A FOXJ3 FOXP4 FPGS FRA10AC1 FSD1 FTO FUBP1 FUBP3 FUT8 FXYD2 FYRD1 FZD6 GABPA GAL3ST4 GALNT2 GALNT6 GALNT7 GAMT GAS2 GATA3 GATAD2B GATC GCN1 GDAP1 GDF11 GDF9 GEMIN8 GFPT1 GIPC1 GJC1 GKAP1 GLB1L3 GLO1 GLYR1 GMDS GNA15 GNAQ GNAS GNB1L GNB5 GNL1 GNL3 GNPNAT1 GNPTAB GNRH1 GOLGB1 GOPC GORAB GORASP2 GPA33 GPALPP1 GPAM GPAT4 GPATCH2 GPC2 GPR137C GPR173 GPR174 GPR180 GPSM1 GRAMD4 GRAP GRK3 GRSF1 GSE1 GSPT2 GSTA1 GSX1 GTF2H5 GTF2I GTF3A GTF3C3 GTF3C5 GTPBP6 GUCY1A1 GXYLT1 GXYLT2 GYG2 H2AZ2 H3-3B HACD1 HACD3 HACE1 HAUS5 HAUS6 HDAC1 HDAC11 HDGFL3 HDIP1 HELLS HELZ HENMT1 HERC2 HES1 HES4 HEXD HHAT HHIP HINT1 HIVEP2 HIVEP3 HMBOX1 HMG20A HMGB1 HMGCR HMGN3 HMHB1 HMX1 HNRNPA1 HNRNPC HNRNPD HNRNPDL HNRNPH1 HNRNPM HNRNPR HOMER1 HOOK2 HOXA7 HS6ST1 HSD17B7 HSDL1 HSF2 HUWE1 HYKK ICA1L ICAM2 ICE1 IDH1 IDH3A IDUA IFI16 IFT140 IFT22 IFT80 IFT81 IFT88 IGFBP6 IGSF10 IGSF8 IKZF2 IL11RA IL23A IL9R ILF3 INF2 INO80E INPP5E INSIG1 INTS1 INTS11 INTS13 INVS IP6K2 IPO5 IPO9 IQCN IRAG2 IRF2BP1 IRF2BPL IRGQ IRS1 IRX3 IRX5 ISYNA1 ITFG2 ITGA1 ITGAE ITM2A ITPR2 JADE3 JAM3 JPT1 KANSL1 KARS1 KAT2A KAT6A KAT6B KATNB1 KATNIP KCMF1 KCNA3 KCNK17 KCNMB4 KCTD1 KCTD13 KCTD20 KDM1A KDM2B KDM5B KDSR KHDC1 KHDC4 KHDRBS1 KIAA1143 KIAA1549 KIAA1958 KICS2 KIF3A KIF7 KIZ KLC2 KLF12 KLHDC2 KLHL23 KLHL24 KLHL28 KLHL3 KLHL42 KMT2A KPNA5 KPNB1 KRI1 KRR1 KTN1 LAMA5 LANCL1 LARS1 LAS1L LAT LAX1 LCK LCT LDHB LDLRAD4 LEF1 LETM1 LETMD1 LGALS3BP LIG4 LIMD1 LIME1 LIMS2 LIPC LMO7 LNPEP LOC389831 LOC728743 LPAR6 LPIN1 LPP LRCH1 LRP12 LRP2BP LRP4 LRP8 LRRC1 LRRC20 LRRC28 LRRC39 LRRC58 LRRC70 LSM7 LSS LTV1 LUC7L LUC7L2 LUC7L3 LY6H LYG1 LYRM4 LZTFL1 LZTS1 MACF1 MAD2L2 MAGED1 MAGED4 MAGED4B MAGEE1 MAGEF1 MAGEH1 MAGOH MAL MANEAL MAP1A MAP2K5 MAP2K7 MAP3K9 MAP4 MAP4K1 MAP4K3 MAP9 MAPK1IP1L MAPK8 MAPK8IP3 MAPKBP1 MAPRE2 MARCHF5 MARCKSL1 MARK4 MAST4 MATCAP1 MATCAP2 MATR3 MBTD1 MBTPS1 MCAM MCCC1 MCM3AP MCM9 MCPH1 MCTS1 MDC1 MDH1 MDM4 MED12L MED13L MED17 MED19 MED28 MED6 MEN1 METAP1 METTL14 METTL26 METTL6 MEX3A MEX3B MEX3C MFAP4 MFGE8 MFSD6 MGA MIB1 MIB2 MIF MIMS1 MKRN3 MLLT11 MMAA MMP11 MOV10 MPHOSPH8 MPHOSPH9 MPRIP MPZL1 MREG MRPL19 MRPL39 MRPL4 MRPL45 MRPL48 MRPL57 MRPL9 MRPS25 MRPS5 MRPS6 MRTFB MSI2 MSL2 MSMO1 MSTO1 MTA1 MTA3 MTCL1 MTCL2 MTF2 MTHFD2L MTPAP MTSS2 MTUS1 MUTYH MXD4 MYB MYBBP1A MYEF2 MYL6B MYO18A MYO1B MYO1G MYO7B MYO9A MYT1L MZF1 MZT2A MZT2B N4BP2 N4BP2L1 NAA10 NAA25 NAA38 NAA40 NAB1 NACA NAE1 NAP1L1 NASP NAT14 NAXD NBEA NCBP2 NCK1 NCOR2 NDST3 NDUFA5 NDUFB4 NDUFB6 NECTIN3 NELFA NELFCD NEMF NETO1 NF1 NFE2L1 NFYA NFYB NGLY1 NINL NIPA1 NIPBL NIPSNAP1 NISCH NKAPD1 NKD2 NKRF NKTR NLGN4X NLRC3 NMT2 NOB1 NOL11 NOL4L NOLC1 NONO NOP53 NOP56 NOP58 NOPCHAP1 NOTCH1 NOTCH3 NOVA1 NPIPB3 NPM1 NPTX2 NR2C1 NREP NRTN NRXN2 NSA2 NSD2 NSG1 NSUN4 NTAQ1 NTN5 NUCKS1 NUDC NUDCD2 NUDT15 NUDT21 NUFIP1 NUFIP2 NUMA1 NUP54 NUP58 OAZ1 OBSCN OCIAD1 ODF2L OGN OGT OLA1 ORMDL2 OSBPL3 OSBPL7 OSTM1 OTUD3 OTUD6B P2RX5 PABPC1L PABPN1 PACC1 PACS2 PAFAH1B3 PAFAH2 PAIP1 PAIP2 PALD1 PALLD PALM2AKAP2 PAN2 PAN3 PANK1 PAQR3 PARD3 PARP2 PARP6 PATZ1 PBXIP1 PCBP3 PCDH10 PCDHB14 PCM1 PCNX2 PCNX4 PCYT1A PCYT1B PDCD5 PDE6G PDE7A PDE9A PDPR PDS5A PDS5B PDSS1 PELO PELP1 PEX1 PEX3 PEX39 PEX5 PEX5L PFKP PGAP1 PGBD1 PGGHG PGM2L1 PHC1 PHF14 PHGDH PHLDB3 PI4KA PIAS2 PIGZ PIK3C2A PIK3C2B PIK3CA PIK3R3 PIP4K2B PITPNM2 PJVK PKD1 PKIA PLA2G6 PLCB1 PLCB4 PLCH1 PLEKHA5 PLEKHA7 PLEKHA8 PLEKHG2 PLEKHG4B PLEKHO1 PLGLB1 PLGLB2 PLXNA1 PLXNA3 PLXNB1 PMS1 PNISR PNMA1 PNMA3 PNN POGZ POLG POLR1B POLR1C POLR1D POLR1F POLR2B POLR3D POLRMT POMGNT1 POMP POMT1 PPAT PPIA PPM1A PPM1J PPM1K PPP1CC PPP1R1C PPP1R3E PPP2R3B PPP2R5E PPP4R2 PPP4R3B PPP6R2 PPWD1 PRDM15 PRKACB PRKCI PRKCQ PRKRA PRKRIP1 PRMT7 PROCA1 PRORP PRP4K PRPF31 PRPF40A PRRC1 PRRC2A PRRC2C PRTFDC1 PRXL2A PSIP1 PSMA1 PSMA6 PSMG4 PTAR1 PTBP2 PTCD1 PTCD3 PTCRA PTEN PTK7 PTMA PTOV1 PTP4A2 PTPN3 PTPRCAP PTPRD PTTG1IP PUM1 PURB PVRIG PWP1 PXDN PXYLP1 QSER1 R3HCC1 R3HDM1 R3HDM2 RAB12 RAB15 RAB37 RAB39B RAB5IF RAB9B RABEP1 RABEP2 RABGAP1 RABGGTB RACK1 RAD18 RAD21 RAD54L2 RAI1 RALGAPA1 RALY RANBP2 RANBP6 RANGRF RAP1GDS1 RAPGEF5 RAPH1 RASA4 RASEF RBAK RBBP4 RBBP6 RBFA RBFOX2 RBM10 RBM15B RBM25 RBM26 RBM39 RBM4 RBM43 RBMS2 RBMX RBMX2 RC3H2 RCBTB2 RCN1 RCN2 RDH11 RECK REPS1 RETREG1 REV3L REXO4 RFLNA RFX3 RFX5 RFX7 RGPD1 RGPD2 RGPD5 RGS5 RHOC RHOH RHPN1 RIC8B RIOK1 RMP64 RNASEH1 RNASEH2B RNF150 RNMT RNPC3 RNPS1 RORB RP9 RPAIN RPAP1 RPAP2 RPL10 RPL10A RPL13 RPL15 RPL17 RPL23A RPL24 RPL27A RPL28 RPL3 RPL30 RPL35 RPL35A RPL37 RPL37A RPL4 RPL5 RPL6 RPL7 RPL9 RPLP0 RPS10 RPS15A RPS16 RPS19 RPS24 RPS28 RPS29 RPS7 RPS8 RPSA RPTOR RRP15 RRP1B RSL1D1 RTKN RTL6 RTRAF RUFY2 RUFY3 RUNX1 RWDD1 RWDD4 RYK SACS SAFB SALL2 SAMD13 SAP18 SAPCD1 SARDH SART1 SATB1 SAYSD1 SBF1 SBK1 SCAF4 SCAI SCAP SCAPER SCD5 SCGB3A1 SCN2A SCN3A SCRIB SCRN2 SDR39U1 SEC22A SEC31B SEC61A2 SEC61B SECISBP2 SELENOH SELENOW SENP7 SEPHS1 SEPTIN1 SEPTIN6 SEPTIN9 SERBP1 SET SETD5 SETD7 SETMAR SF3A2 SF3B3 SFI1 SFPQ SFSWAP SFXN3 SGCB SGSM2 SH2D1A SH3GLB1 SHANK3 SHFL SHISA2 SHISAL1 SHLD2 SHPRH SIGIRR SIKE1 SIN3A SINHCAF SIRT6 SIT1 SIVA1 SKAP2 SKIC3 SLC16A10 SLC23A1 SLC25A12 SLC25A14 SLC25A23 SLC25A25 SLC25A26 SLC25A29 SLC25A36 SLC27A5 SLC30A7 SLC35A3 SLC35B4 SLC35D1 SLC35G2 SLC38A2 SLC39A10 SLC39A13 SLC39A6 SLC41A3 SLC44A5 SLC4A4 SLC4A7 SLC4A8 SLC5A3 SLC7A3 SLC7A6 SLIT1 SMAD2 SMAD4 SMAD6 SMAGP SMARCA4 SMARCC1 SMARCC2 SMARCD1 SMARCE1 SMG1 SMG5 SMG6 SMIM24 SMN1 SMO SMPD3 SMYD2 SMYD3 SNAPC4 SNRNP200 SNRNP70 SNRPA SNRPA1 SNRPB2 SNRPD2 SNRPE SNRPN SNURF SNX5 SNX6 SOCS4 SOCS5 SOCS7 SORD SOX4 SPACA9 SPATS2 SPECC1L SPIN1 SPINDOC SPMIP6 SPOUT1 SPPL2B SPPL3 SPRY1 SPSB4 SPTAN1 SPTBN1 SQLE SREBF2 SRP14 SRPK2 SRRT SRSF10 SRSF11 SRSF3 SSBP1 SSBP2 SSBP4 ST13 ST18 STAG3 STAMBPL1 STAP2 STARD4 STARD9 STAT5A STMN1 STOX1 STRBP STT3B STX17 STXBP4 SUGP2 SUMO2 SUPT3H SUSD4 SV2A SYCE2 SYMPK SYNC SYNJ2 SYNJ2BP TAF4B TANC1 TARBP1 TARDBP TASP1 TBC1D10A TBC1D19 TBC1D31 TBC1D32 TBC1D3F TBCD TBL1XR1 TCAF1 TCEA2 TCEAL8 TCERG1 TCF12 TCF3 TCF7 TCF7L2 TCFL5 TCOF1 TCP1 TDRD3 TELO2 TERF1 TESPA1 TET1 TEX10 TFDP2 TFPI TGDS THAP4 THAP6 THEM6 THOC2 THSD1 THUMPD1 TIA1 TIAL1 TIGD1 TIMM44 TIPRL TLE5 TMCC1 TMED8 TMEFF1 TMEM106A TMEM131L TMEM134 TMEM135 TMEM178A TMEM237 TMEM263 TMEM267 TMEM268 TMEM39B TMEM42 TMEM44 TMEM67 TMEM8B TMEM94 TMOD2 TMPRSS3 TMSB15B TMTC4 TMX3 TNKS TNPO2 TNRC6B TNRC6C TOE1 TOGARAM1 TOMM20 TOMM70 TOP1MT TOP6BL TOX TP53BP1 TPM2 TPM4 TPP2 TPR TRAF4 TRAF5 TRAPPC2 TRAT1 TRD TRIAP1 TRIM2 TRIM24 TRIM28 TRIM32 TRIM33 TRIM37 TRIM46 TRIM47 TRIM52 TRIM73 TRIM74 TRIP11 TRIT1 TRMT13 TRMT61B TRO TRPT1 TRRAP TSC1 TSC22D1 TSEN54 TSHR TSHZ1 TSLIG3A TSLP TSPAN3 TSPAN7 TSR1 TTC19 TTC28 TTC3 TTC7A TTF1 TUBA1A TUG1 TUSC3 TUT4 U2AF2 U2SURP UBA6 UBASH3A UBASH3B UBE2D2 UBE2I UBE2Q2 UBE3A UBE3D UBFD1 UBL7 UBP1 UBQLN2 UBQLN4 UBR5 UBXN4 UCK1 UCKL1 UCN UFM1 UHRF1 ULK3 UMODL1 UNC119B UNC5CL UPF3A UQCC6 UQCRB URB2 USP11 USP13 USP14 USP20 USP22 USP40 USP44 USP51 UTP14A UTP23 VANGL1 VANGL2 VARS1 VARS2 VASH2 VAV3 VEGFB VEZT VGLL4 VIPR2 VMA21 VPS13A WBP1 WDPCP WDR19 WDR33 WDR54 WDR6 WRNIP1 WT1 WWOX XIAP XPA XPNPEP3 XTBD1 YBEY YEATS2 YES1 YLPM1 YPEL1 YTHDF2 YWHAQ YY1 ZAP70 ZBED3 ZBED4 ZBED5 ZBTB1 ZBTB17 ZBTB20 ZBTB35 ZBTB42 ZBTB44 ZBTB8A ZC3H11A ZC3H12B ZC3H8 ZC3HAV1L ZC4H2 ZCRB1 ZDHHC20 ZDHHC8 ZEB1 ZFP1 ZFP14 ZFP30 ZFP62 ZFP64 ZFP69B ZFP82 ZFYVE19 ZHX1 ZIK1 ZKSCAN7 ZKSCAN8 ZMAT3 ZMYM2 ZMYM3 ZMYM4 ZNF10 ZNF107 ZNF117 ZNF12 ZNF135 ZNF138 ZNF17 ZNF177 ZNF184 ZNF195 ZNF197 ZNF202 ZNF207 ZNF219 ZNF22 ZNF232 ZNF236 ZNF24 ZNF251 ZNF253 ZNF254 ZNF256 ZNF26 ZNF260 ZNF263 ZNF275 ZNF280B ZNF280C ZNF280D ZNF286A ZNF292 ZNF30 ZNF304 ZNF32 ZNF320 ZNF322 ZNF326 ZNF329 ZNF337 ZNF345 ZNF346 ZNF362 ZNF37A ZNF397 ZNF415 ZNF423 ZNF426 ZNF428 ZNF43 ZNF430 ZNF432 ZNF439 ZNF440 ZNF443 ZNF444 ZNF445 ZNF460 ZNF48 ZNF480 ZNF493 ZNF496 ZNF500 ZNF506 ZNF510 ZNF512B ZNF514 ZNF519 ZNF521 ZNF529 ZNF548 ZNF550 ZNF551 ZNF554 ZNF558 ZNF562 ZNF567 ZNF569 ZNF57 ZNF579 ZNF580 ZNF585A ZNF599 ZNF606 ZNF607 ZNF611 ZNF614 ZNF618 ZNF639 ZNF664 ZNF665 ZNF669 ZNF675 ZNF678 ZNF680 ZNF681 ZNF682 ZNF695 ZNF706 ZNF709 ZNF711 ZNF713 ZNF721 ZNF740 ZNF766 ZNF783 ZNF785 ZNF792 ZNF805 ZNF814 ZNF823 ZNF827 ZNF836 ZNF84 ZNF85 ZNF853 ZNF875 ZNF91 ZNF92 ZNF93 ZNHIT6 ZNRF1 ZP1 ZRANB2 ZRANB3 ZSCAN18 ZSCAN2 ZSCAN25 ZSCAN29 ZSCAN30 ZXDA ZXDB ZZZ3
Column: NIHMS537224-supplement-10.xlsx-Omcomine_Leuk_Signatures-Unnamed_6
Caption: strand of the reference genome (mm9), resulting in a combined average of 40X coverage (**Supplementary Table 1**)

Genes (266): ACOT11 ADAMTS6 ADGRG1 AKAP13 ALCAM ANGPT1 AP3M2 ARHGEF1 ARHGEF2 ARID1A ARID1B ARID2 ARID3A ARID5B ATF3 ATP8B2 ATXN1 AZIN1 BAHCC1 BAHD1 BAZ2B BBX BCL11A BCL2L11 BCORL1 BCR BMI1 BTG1 CALCRL CAMK2D CASZ1 CBFA2T3 CBX4 CCDC124 CCDC6 CCND2 CD47 CDK6 CDKN1B CGGBP1 CHD3 CHD4 CITED2 CNOT6L CPEB2 CPT1A CRAMP1 CTDSP1 CUX1 CXXC5 DACH1 DBP DDIT3 DHX15 DLG4 DUSP6 DYRK3 EFNA1 ELF1 EMILIN1 ERBIN ERF ERG ETV6 EWSR1 F11R FAM107B FAM43A FBXL14 FEM1C FNBP1 FOSL2 FOXO1 FOXP4 FUBP1 FUT8 FZD8 GAPDH GATA2 GATA3 GFI1 GLS GRK2 GTF2I HES1 HHEX HIVEP2 HMGB1 HNRNPD HNRNPL HNRNPU HOXA3 HOXA9 HOXB2 HOXB5 HUWE1 IGF2BP2 IGFBP4 IKZF1 IKZF2 ING1 INSIG1 IRF2BP2 ITGA4 ITSN2 IVNS1ABP JADE2 JAK2 JMJD1C JUN KAZALD1 KCNA3 KCNK12 KCNK5 KCNQ5 KCTD1 KDM2B KDM6A KDM6B KIT KIZ KLF16 KLHL6 LMO4 LTBP4 LY6E LZTS2 MACO1 MAML3 MARCKS MAZ MBNL1 MBNL2 MCL1 MECOM MEF2C MEF2D MEIS1 MEX3A MEX3B MICAL1 MIDN MLXIP MMP17 MN1 MPPED2 MPRIP MSI2 MSL2 MYB MYCN MYNN NCLN NCOR2 NFIL3 NFKBID NIPBL NKX2-3 NRIP1 NSD2 NSMAF OGT OSTM1 PAFAH2 PARP8 PCF11 PDE10A PDE7A PHIP PIK3R1 PLEC PLXNC1 PPP2R5A PPP3CA PREX1 PRKCD PRKCE PRKD2 PRR14 PRRG4 PTBP3 PTCH1 PTEN PTMA PTP4A2 PTPN12 RAB38 RALGPS1 RANBP9 RASA3 RASGRP2 RBPJ RBPMS RCC2 RCOR1 RHOQ RNF220 ROBO3 RPS19 RRAS RRP8 RSBN1 RUNX2 SERBP1 SETD5 SHANK3 SHB SHKBP1 SIN3A SIRT3 SMAD3 SMAD6 SMARCA2 SNX5 SOCS2 SOS2 SOX4 SPNS2 SPRED1 SPRY2 SSBP4 ST3GAL1 STXBP5 TAGLN2 TARBP2 TBL1XR1 TCF4 TCF7L2 TGFB1 TGIF1 TLE1 TLE3 TLE4 TLK1 TMEM164 TNPO2 TNRC18 TOB1 TOB2 TOGARAM1 TPM1 TRERF1 TRIM47 TRIM8 TRPC6 TSC22D1 TSC22D4 TSHZ1 TSPAN4 TUT4 U2AF2 UBA7 UBTF VARS1 VASP VAT1 WEE1 YWHAZ YY1 ZBTB7A ZCCHC2 ZFP36L1 ZFP36L2 ZHX2 ZMIZ1 ZNRF1
Column: NIHMS537224-supplement-10.xlsx-Overlap_Leuk_Signatures-Expressed_Canyon_Genes_Present_in_Leukemia_Oncomine_Signatures
Caption: strand of the reference genome (mm9), resulting in a combined average of 40X coverage (**Supplementary Table 1**)

Genes (91): ADAMTS6 ALCAM ANGPT1 ARID1B ATF3 BAHCC1 BAHD1 BCR BMI1 CALCRL CBFA2T3 CCDC6 CDK6 CHD4 CPT1A CRAMP1 CXXC5 DLG4 EFNA1 ELF1 EMILIN1 ERF ETV6 EWSR1 F11R FBXL14 FOXP4 GATA2 HHEX HNRNPU HOXA3 HOXA9 HOXB2 HOXB5 IGF2BP2 KCNQ5 KCTD1 KDM2B KIT KLF16 LTBP4 LY6E LZTS2 MAML3 MEF2C MEIS1 MEX3A MEX3B MLXIP MN1 MPRIP MSI2 MYB MYCN NCOR2 NKX2-3 NSMAF OGT OSTM1 PTEN PTMA RAB38 RBPMS RCC2 RHOQ RNF220 ROBO3 RPS19 RRAS RUNX2 SHANK3 SMAD6 SOX4 SPNS2 SSBP4 TAGLN2 TARBP2 TCF7L2 TGIF1 TMEM164 TNRC18 TOB2 TOGARAM1 TRIM47 TSC22D1 TSPAN4 U2AF2 UBA7 VARS1 ZMIZ1 ZNRF1
Column: NIHMS537224-supplement-10.xlsx-Overlap_Leuk_Signatures-Unnamed_3
Caption: strand of the reference genome (mm9), resulting in a combined average of 40X coverage (**Supplementary Table 1**)

Genes (68): ACOT11 ARHGEF2 BCL2L11 BMI1 CALCRL CBX4 CDK6 CHD3 ERG EWSR1 FOSL2 FUBP1 GFI1 GLS GRK2 HHEX HMGB1 HOXA9 HOXB2 HOXB5 IGF2BP2 IKZF2 ITGA4 JUN KCNK5 KDM6A KIT LTBP4 MACO1 MAZ MBNL1 MBNL2 MCL1 MEF2D MEIS1 MLXIP MPPED2 MYB MYCN NCOR2 NRIP1 NSD2 OGT OSTM1 PDE10A PIK3R1 PLEC PRRG4 PTMA RANBP9 RASA3 RNF220 RPS19 RRP8 RUNX2 SIRT3 SOX4 TCF4 TLE4 TLK1 TNPO2 TPM1 TRPC6 TUT4 U2AF2 WEE1 ZBTB7A ZFP36L2
Column: NIHMS537224-supplement-10.xlsx-Overlap_Leuk_Signatures-Unnamed_4
Caption: strand of the reference genome (mm9), resulting in a combined average of 40X coverage (**Supplementary Table 1**)

Paper: PMC3920905 (part 4 of 5)
